Source: Rummagene, which extracts columns of genes from supplementary tables. Genes are given as human symbols even where the study used another organism, and not in the table's order.

Genes (21): BCL3 BCL6 C5AR1 CALCA CCL18 CCL2 CCL20 CCL4 CRP ELF3 ETS1 FCAR FCN1 IL1RN IL33R LBP NFKB2 RAB27A RIPK2 STAT3 THBS1
Column: v1.xml-Table_1-Genes_differentially_expressed_in_LD_POST_vs_LD_PRE

Genes (21): BCL3 BCL6 C5AR1 CALCA CCL18 CCL2 CCL20 CCL3 CCL4 CXCL8 ELF3 ETS1 FCAR FCN1 FOS IL1RN IL33R NFIL3 NFKB2 RIPK2 THBS1
Column: v1.xml-Table_1-Unnamed_4

Paper: PMC4155023
